Paper: PMC8842185
Source: Rummagene, which extracts columns of genes from supplementary tables. Genes are given as human symbols even where the study used another organism, and not in the table's order.

Column: JCB_202107135_TableS3.docx-0-Unnamed_1
Caption: used. Transgene sequences were confirmed by sequencing. Primers used for cloning are listed in **Table S3**  lists oligonucleotide primers for plasmid construction and qPCR  Click here for additional data file
Genes (12): A2M, CCL2, CD44, CXCL8, GAPDH, GFAP, NFIA, NFIB, NFIX, SOX9, SPARCL1, THBS1

Column: JCB_202107135_DataS3.xlsx-vs_Kelley_et_al_signature-Kelley_et_al_2018
Caption: to day-12 iAstros (n = 3; for Padj ≤ 0.05, FPKM > 1); see **Data S3**  contains OptoNeuron RNAseq. Comparison of RNAseq of day-12 iAstros (D12Dox) and day-14 OptoNeuron sphere cultures (iChR2), in triplicate; see Fig. 2 E. Comparison with human brain tissue–derived samples (top 50 signature genes) is included  Click here for additional data file
Genes (48): ADGRG1, AGT, AHCYL1, ALDH2, ALDH6A1, APCDD1, APOE, AQP4, ARHGEF26, ATP13A4, ATP1A2, BBOX1, BMPR1B, CDC42EP4, CLDN10, EDNRB, ETNPPL, FGFR3, GJA1, GPAM, GRAMD1C, HEPH, LRP4, MERTK, MLC1, MYO10, NOTCH2, NTRK2, PDLIM5, PLSCR4, PON2, RAB31, RAB34, S1PR1, SELENBP1, SLC18B1, SLC1A2, SLC1A3, SLC25A18, SLC4A4, SNTA1, SOX2, SOX9, SPON1, TIMP3, TMT1A, TP53BP2, TRIL

Column: JCB_202107135_DataS2.xlsx-D12_iAstro_vs_D9_3D_OptoNeuron-GeneSymbol
Caption: SPARCL1 and THBS1 (Allen and Eroglu, 2017), among other proteins (Fig. 1 E and **Data S2**)  contains iAstro secretomics. Raw data of secretomic analysis of day-12 iAstros (Dox) and NPCs (Ctrl NoDox), in triplicate. Relative fraction of total (iFOT) values are shown; see Fig. 1 E. Comparison of day-12 iAstros with day-9 OptoNeuron sphere cultures is included; see Fig. S2 E  Click here for additional data file
Genes (6): AGT, NCAN, PTN, S100B, SPARCL1, THBS1
